Paper: PMC11249841
Source: Rummagene, which extracts columns of genes from supplementary tables. Genes are given as human symbols even where the study used another organism, and not in the table's order.

Column: EDU-0192-2023.nxml-TABLE_3-Unnamed_0
Genes (7): ERBB2, CD274, MET, RET, ALK, ROS1, BRAF
